Gene lists read by software from the paper's tables and supplementary files (Rummagene). Names were converted to human gene symbols, whatever the organism studied; row order is not kept.

Genes (53): ACER1, ADCY8, ARHGAP20, ATP1A2, BNIP3, C3, CAPN2, CASQ1, CBLN2, CCDC196, CD5L, CD99, CHN1, COL28A1, DES, FBN2, GFPT1, GP1BB, GPR141, GPX5, GSTO1, IRAG1, KCNH4, KCNK16, KPNA6, LAT2, LMOD1, LOXHD1, MECOM, MGAT3, MPZL2, NOS1, NOVA1, NRCAM, PAQR5, PERM1, PITX1, PRAP1, S100B, SBF2, SEC16B, SELENOS, SLC2A1, SLC9B1, SLCO5A1, SPATA46, STARD7, TAS1R2, TEX101, TSPEAR, TTC23, WDR49, ZNF311
Column: 41598_2020_79619_MOESM1_ESM.xlsx-Hoja1-Unnamed_5
Caption: The complete cis-eQTL discovery in the PB and ICV samples is presented in Tables **S1**  Supplementary Table S1

Genes (94): ACER1, ACKR3, ADAMTS7, ADCY8, ADGRL2, ARHGAP20, ARNT2, ATP1A2, ATP2A1, BNIP3, C1QTNF5, CACNG1, CASQ1, CBLN2, CCDC196, CCDC70, CD5L, CD99, CHN1, CLEC12B, CLEC2A, CMTR1, COL28A1, CSRP3, DES, DGKB, DNTT, DSG2, EEF1A2, EGR1, ELMO3, EREG, FBN2, FGD3, FLT3, FTO, GFPT1, GP1BB, GPR141, GSTO1, HID1, HS1BP3, IRAG1, JCAD, KCNH4, KPNA6, LAT2, LBP, LOXHD1, LPO, MECOM, MGAT3, MPZL2, MUSTN1, NOS1, NOVA1, NRCAM, PALLD, PAQR5, PCDH8, PER1, PFKL, PHF21B, PHKG1, PLA2G3, PRAP1, PRDM14, PSMG1, PTPN5, RRP8, RYR3, SBF2, SEC16B, SELE, SELENOS, SLC2A1, SLC9B1, SPATA21, SPRED2, STARD7, SYCP3, TAS1R2, TCEA3, TEX101, THRSP, TNNT3, TSPEAR, TTC23, VPS26B, VTN, WDR49, YBX3, ZFP36L1, ZNF684
Column: 41598_2020_79619_MOESM2_ESM.xlsx-Hoja1-Unnamed_5
Caption: Supplementary Table S2

Genes (31): AADACL3, ACKR1, ACTN2, ADIG, AIRE, APOA4, APOC3, ARSB, CCDC196, CDH9, CHRNA7, CLDN20, CTSG, IRX2, KCNIP4, KIF6, KLHDC7A, MT1E, NPY, OR2C3, OSR1, PADI1, PDE6G, PLA2G1B, PRDX1, PROM2, PRTG, PTGS2, RAG2, TRIM40, WNT1
Column: 41598_2020_79619_MOESM3_ESM.xlsx-Hoja1-Unnamed_5
Caption: The complete cis-eQTL discovery in the PB and ICV samples is presented in Tables S1–**S3**  Supplementary Table S3

Paper: PMC7801378
